Source: Rummagene, which extracts columns of genes from supplementary tables. Genes are given as human symbols even where the study used another organism, and not in the table's order.

Genes (54): ADM ALOX5AP CANX CAT CCL2 CD274 COX17 COX7B2 CXCR4 DDIT3 EDN1 EGLN1 EGLN3 ERO1A FGF2 GCLM GSS HMOX1 ITPR1 ITPR3 KITLG LONP1 NCF2 NCF4 NDUFA10 NDUFAB1 NDUFAF2 NDUFC2 NDUFS1 NDUFS7 NDUFV3 NQO1 NT5E PDGFA PDGFC PDGFRL PDIA3 PDIA4 PDIA6 PPID PRDX6 SDHD SERPINE1 SOD1 TEK THBS1 THBS2 TXNIP TXNRD3 UQCR11 UQCRC1 UQCRC2 VHL XDH
Column: viruses-12-00200.nxml--Canine_Gene_Symbol
Caption: differentially expressed. Specifically, 31 canine genes showed a down-regulation, whereas 26 genes were up-regulated (**Table 2**)  Summary of canine gene symbols related to ROS production and scavenging, ER-stress and HIF-1α pathway, differentially expressed between non-infected and persistently canine distemper virus infected DH82 cells, according to the combination of a fold change (FC) filter (FC ≥ 1.5 or ≤ −1.5) and of a statistical significances filter (p ≤ 0.05)VEGF-BTHBS2EDN1CXCR4SERPINE1COX7B2ITPR3THBS1ERO1LCxcl12NT5ECANXTXNRD3NDUFAF2NDUFAB1DDIT3EGLN1PRDX6EGLN3SDHDFGF2PDIA6VHLSOD1PDIA4ADMGSSNDUFC2GCLMPDIA3CD274PDGFRLUQCR11UQCRC2NDUFS1NCF2UQCRC1ITPR1NDUFS7LONP1CCL2HMOX1NDUFA10PDGFAPPIDNDUFV3ALOX5APCOX17CATNQO1XDHKITLGLOC100856470TEKPDGFCTXNIPNCF4

Paper: PMC7077254
